Paper: PMC7788356
Gene lists read by software from the paper's tables and supplementary files (Rummagene). Names were converted to human gene symbols, whatever the organism studied; row order is not kept.

Column: jpet.120.000266.nxml--Proteins_that_increase_with_SF-3-030
Caption: decreased ≥1.5-fold with SF-3-030 or SCH772984 treatments relative to untreated controls are shown in **Table 2**  High-resolution liquid chromatography-tandem mass spectrometry analysis of proteins that increase or decrease ≥1.5-fold after treatment with SF-3-030 or SCH772984 for 12 h relative to untreated A375 cells (set at 1)Protein changes common to both SF-3-030 and SCH772984 are italicizedProteins that increase with SF-3-030OSGIN1ZNF774TCF4PXDNProtein MEMO1TTC39CMYO18ASCO2Jouberin (AHI1)HMOX1Protein moonraker (KIAA0753)ASB6REPS1NOC2LSickle tail protein homolog (KIAA1217)NCAPD3Proteins that decrease with SF-3-030Myomegalin (PDE4DIP)HCCSAP1M1CNGB1FOXR2GRIP2SUN1RSL24D1KIAA1211INTS2
Genes (9): ACTN2, CRACD, HCCS, HMOX1, MEMO1, MYO18A, TCF4, TTC39C, ZNF774

Column: jpet.120.000266.nxml--A
Genes (17): AP1M1, ASB6, CNGB1, FOXR2, GRIP2, HCCS, HMOX1, INTS2, MYO18A, NCAPD3, NOC2L, OSGIN1, PXDN, REPS1, SUN1, TTC39C, ZNF774
